Paper: PMC5864542
Gene lists read by software from the paper's tables and supplementary files (Rummagene). Names were converted to human gene symbols, whatever the organism studied; row order is not kept.

Column: v1.xml-Table_1-Module
Genes (27): CCNC, CDK19, CDK8, MED10, MED11, MED12L, MED13, MED13L, MED16, MED17, MED18, MED19, MED20, MED21, MED22, MED23, MED25, MED26, MED27, MED28, MED29, MED30, MED31, MED4, MED7, MED8, MED9
